Paper: PMC3713455
Gene lists read by software from the paper's tables and supplementary files (Rummagene). Names were converted to human gene symbols, whatever the organism studied; row order is not kept.

Column: elife00825s001.xlsx-B-Unnamed_1
Caption: MDS cases with a normal karyotype and the eight cases with a 20q aberration (**Supplementary file 1A**)  (A) MDS patient characteristics. (B) Genes positively correlated with MYBL2 (MYBL2 gene signature). (C) qRT-PCR primer sequences.DOI: http://dx.doi.org/10.7554/eLife.00825.026
Genes (80): ANP32E, ARHGAP11A, ARHGAP19, ASPM, ATP23, AURKB, BORA, BUB1, CCNA2, CCNB1, CCNB2, CCNF, CCZ1B, CDC25B, CDC25C, CDCA2, CDCA3, CDKN3, CDR2, CENPA, CENPF, CENPO, CKAP5, DARS2, DEPDC1B, DLGAP5, E2F8, ECT2, ESPL1, FBXO5, GAS2L3, GPSM2, GTSE1, H1-3, H1-5, H2AC15, H2AC16, H3C3, H4C14, HJURP, HMGB3, INCENP, JPT1, KIF11, KIF14, KIF15, KIF18A, KIF20A, KIF22, KIF23, KIF2C, KIFC1, KPNA2, LBR, LRP8, MELK, MKI67, MYBL2, NCAPG, NCAPH, NUSAP1, PLK1, PRR11, PTTG1, RACGAP1, RUMY1, RUMY2, RUMY4, SCLT1, SGO1, SORT1, SPAG5, SPC25, TMBIM4, TMPO, TOP2A, TPX2, TROAP, UBE2C, UBE2T
